Paper: PMC11959409
Gene lists read by software from the paper's tables and supplementary files (Rummagene). Names were converted to human gene symbols, whatever the organism studied; row order is not kept.

Column: FSN3-13-e70013.nxml-TABLE_1-No; FSN3-13-e70013.nxml-TABLE_2-Varieties_strains; FSN3-13-e70013.nxml-TABLE_4-Varieties_strains
Genes (14): PSMD1, RPS13, RPS15, RPS16, RPS17, RPS18, RPS19, RPS20, RPS21, RPS23, RPS24, RPS25, RPS26, RPS5
